Paper: PMC12667059
Gene lists read by software from the paper's tables and supplementary files (Rummagene). Names were converted to human gene symbols, whatever the organism studied; row order is not kept.

Column: 13059_2025_3877_MOESM1_ESM.xlsx-Table_S2-Gene
Genes (90): ANGPTL6, ANOS1, APOA1, ARMS2, AXIN1, AZIN2, CA6, CALCR, CCDC17, CCDC24, CCDC27, CCDC7, CD300A, CDCA5, CDRT4, CEACAM6, CEP350, CIMIP4, CORIN, CRYZ, CYP4F8, DCAF4, DQX1, DSC2, EZHIP, FAM171A1, FANCM, FASN, FETUB, FXN, GALE, HMGN5, IQCN, KRTAP19-3, KTI12, LDHB, LIPN, LRTM3, LY96, MAP3K21, MEIS3, MIS18BP1, MPEG1, MROH8, MRPL10, MRPS15, MRPS35, MUC16, NRIP3, NRP2, OAS2, PASD1, PER1, PLAAT4, PLCH2, PMM2, PODXL, PRDM9, RIOK1, RNF157, RPGRIP1, RPGRIP1L, SAGE1, SDCBP2, SIGLEC6, SORBS2, SPHKAP, SRL, SSBP4, ST14, TAP2, TASOR2, THEM4, TIPIN, TMEM207, TNS3, TRPV5, TTC24, UBE3C, USP27X, USP35, VWA3B, WNK1, YJU2B, ZC3HAV1, ZFR2, ZMYM5, ZNF280B, ZNF544, ZNF619

Column: 13059_2025_3877_MOESM1_ESM.xlsx-Table_S3-Gene
Genes (39): ABCA8, ANKRD36C, APOL6, CCDC73, CCNI2, CD14, CHIT1, DTX3L, ERICH1, GLYAT, GSTA3, GSTM5, JMY, LHB, LILRA5, LRTM3, MICALL2, NEU2, NLRP6, NLRP7, NPHP1, P2RX4, PARP9, PLXNB3, RHAG, SDR42E1, SERPINA3, SLC16A5, SNPH, TLR4, TMC8, TSPAN8, TTLL12, UNC13B, UPK3B, WNK3, ZGRF1, ZNF446, ZNF470

Column: 13059_2025_3877_MOESM1_ESM.xlsx-Table_S4-Gene
Genes (24): APOL2, APOL6, ARMC3, ATP10A, CYLC1, FLVCR1, FSIP2, GGN, GNPTAB, GZMB, ITGB5, MUC19, N4BP2L2, NXF3, PASD1, PIK3C2B, POMC, RECQL, SLC26A3, SLC5A1, TEP1, TLR4, TPTE2, ZNF773
